Paper: PMC10003397
Source: Rummagene, which extracts columns of genes from supplementary tables. Genes are given as human symbols even where the study used another organism, and not in the table's order.

Column: ijms-24-04488.nxml--Unnamed_0
Genes (13): ARHGDIB, C1S, FN1, GPNMB, HLA-DPB1, HLA-DRA, HMOX1, HPCAL1, LGALS1, LIPA, MYOF, RARRES2, TIMP1

Column: ijms-24-04488.nxml--SE_Data_MS
Genes (22): ANXA1, ARHGDIB, C1S, CCND1, FN1, GPNMB, HLA-DPB1, HLA-DRA, HMOX1, HPCAL1, IGFBP3, LGALS1, LIPA, MYOF, P4HA1, PFKP, PLIN2, PLOD2, RARRES2, TIMP1, VEGFA, VIM
